Paper: PMC10611716 (part 2 of 2)
Gene lists read by software from the paper's tables and supplementary files (Rummagene). Names were converted to human gene symbols, whatever the organism studied; row order is not kept.

Column: 41467_2023_42342_MOESM7_ESM.xlsx-Pairwise_depleted_FDR_0_01-NAA38-KO_input_38
Caption: performed label-free quantitative (LFQ) proteomics on HAP1 WT and NatC KO cells. We identified **4**  Supplementary Data 4
Genes (37): ACTL8, ADK, AGL, BOLA2, CAPNS1, CD70, CENPP, CTSC, DARS2, DCPS, FABP5, FKBP1A, FLAD1, GLO1, GOPC, HERC1, LTA4H, MACROH2A1, MACROH2A2, MRPL21, PGK1, PGM2, PIAS1, PLCD1, POU5F1, PPA1, PPP1R14B, PYGB, RNF126, STMN1, TAGLN2, TUBB3, TXNDC17, UBE2O, UBE2S, UQCRC2, WARS1

Column: 41467_2023_42342_MOESM7_ESM.xlsx-Pairwise_depleted_FDR_0_01-Shared_12_NAA30-KO_NAA35-KO_NAA38-KO
Caption: performed label-free quantitative (LFQ) proteomics on HAP1 WT and NatC KO cells. We identified **4**  Supplementary Data 4
Genes (12): ACTL8, AGL, CAPNS1, CD70, DARS2, FLAD1, MACROH2A1, PGM2, PLCD1, TUBB3, UBE2S, WARS1

Column: 41467_2023_42342_MOESM7_ESM.xlsx-Pairwise_depleted_FDR_0_01-Shared_26_NAA30-KO_NAA35-KO
Caption: performed label-free quantitative (LFQ) proteomics on HAP1 WT and NatC KO cells. We identified **4**  Supplementary Data 4
Genes (25): ACADS, ALDH1A2, ALDH7A1, ANK2, ATAD1, CKB, CORO1A, CYP2S1, EPB41L5, EPPK1, ERBIN, H1-10, IFI16, INF2, ISOC1, PAK4, PTBP2, RPL22L1, SATB1, SCML2, SLC7A3, SORD, TBCE, TFAP2C, TUBA4A

Column: 41467_2023_42342_MOESM7_ESM.xlsx-Pairwise_depleted_FDR_0_01-Shared_21_NAA35-KO_NAA38-KO
Caption: performed label-free quantitative (LFQ) proteomics on HAP1 WT and NatC KO cells. We identified **4**  Supplementary Data 4
Genes (20): ADK, BOLA2, CTSC, DCPS, FKBP1A, GLO1, GOPC, HERC1, LTA4H, MACROH2A2, MRPL21, PGK1, POU5F1, PPA1, PPP1R14B, PYGB, RNF126, STMN1, TAGLN2, UQCRC2

Column: 41467_2023_42342_MOESM7_ESM.xlsx-Shared_ANOVA_and_Pairwise-Total_Pairwise_FDR_0_01_961
Caption: performed label-free quantitative (LFQ) proteomics on HAP1 WT and NatC KO cells. We identified **4**  Supplementary Data 4
Genes (939): AARS1, AARS2, AASDHPPT, AASS, ABCC4, ABCE1, ACADS, ACAT2, ACBD3, ACIN1, ACOT13, ACOX1, ACSL3, ACSL4, ACTL8, ACTN1, ACTN4, ACTR3, ADK, ADSL, AGL, AIMP2, AIP, AK2, AK3, AKAP12, AKAP8, AKAP8L, AKR1C1, AKR7A2, ALDH18A1, ALDH1A2, ALDH7A1, ALDH9A1, ALG8, ANAPC1, ANK2, ANKFY1, ANP32E, ANXA1, AP1B1, APOE, APP, APRT, AQR, ARF1, ARG2, ARHGDIA, ARID3A, ARID3B, ARL1, ARMC1, ARMC6, ARPC1A, ASF1B, ATAD1, ATAD2, ATF7IP, ATL3, ATP1A1, ATP1B3, ATP2B4, ATP2C1, ATP5F1B, ATP5F1C, ATP5F1D, ATP5ME, ATPAF1, ATXN2L, BAG5, BASP1, BAX, BCAM, BCAP31, BCAT1, BCLAF1, BCS1L, BICD2, BLMH, BMS1, BOLA2, BPNT2, BRK1, BST2, BTF3, BUB1B, C1QBP, C8orf82, CA2, CAD, CALD1, CALR, CALU, CAND1, CANX, CAPN1, CAPNS1, CAPRIN1, CAPZA1, CARHSP1, CARM1, CARS1, CARS2, CASK, CAV1, CBX5, CCAR2, CCDC59, CCNB1, CCNH, CCT6A, CCT7, CD109, CD2BP2, CD59, CD70, CD99, CDC50A, CDC73, CDCA2, CDH6, CDK12, CDS2, CELF2, CENPP, CGAS, CHAMP1, CHCHD4, CHD7, CHP1, CHRAC1, CHTOP, CISD2, CIT, CKAP4, CKB, CLIC4, CLNS1A, CLPB, CLTA, CLTB, CMPK1, CNDP2, CNNM3, CNPY2, CNPY3, COA3, COMMD4, COMT, COPG1, COPS4, COPS5, COPS7A, COPS8, CORO1A, CORO1C, COX17, COX20, COX4I1, COX6C, COX7A2, COX7A2L, CPD, CPSF2, CPT1A, CPT2, CPVL, CRKL, CRNKL1, CSE1L, CSNK1E, CSNK2B, CSRP2, CSTF1, CSTF3, CTBP1, CTH, CTPS1, CTSC, CTSD, CTSV, CUL1, CUTA, CWC15, CYCS, CYP2S1, CYP51A1, DARS2, DAZAP1, DBN1, DCAKD, DCPS, DCXR, DDX10, DDX17, DDX18, DDX20, DDX31, DDX3X, DDX46, DDX50, DDX56, DEGS1, DENR, DERL1, DHCR7, DHTKD1, DHX9, DIAPH1, DIMT1, DIS3, DKC1, DLAT, DLST, DNAAF5, DNAH9, DNAJC10, DNAJC11, DNAJC19, DNASE2, DNM1L, DPF2, DPH5, DPM3, DPP3, DPYSL2, DPYSL5, DR1, DSG2, DSTN, DUSP9, DUT, DYNC1I2, DYNLL2, EARS2, EBNA1BP2, EBP, ECH1, ECI1, ECPAS, EDC3, EEF1A2, EEF1B2, EEF2, EFHD2, EIF2B3, EIF3B, EIF3D, ELAC2, ELOA, ELP1, EMC6, EMD, ENAH, ENDOG, ENO1, ENO2, EPB41L5, EPN1, EPPK1, EPRS1, ERAP1, ERBIN, ERG28, ERP29, ESD, ETF1, ETHE1, ETNK1, EWSR1, EXOSC2, EXOSC5, FABP5, FAR1, FARSA, FASN, FASTKD4, FASTKD5, FBL, FECH, FEN1, FH, FKBP1A, FKBP5, FKBP9, FLAD1, FLNC, FMR1, FN1, FSCN1, FTO, FXR2, G6PD, GALNT2, GART, GATAD2A, GATB, GBF1, GCDH, GCN1, GCSH, GFM1, GGCT, GHITM, GIGYF2, GIT1, GLO1, GLRX3, GLS, GM2A, GMPS, GNA11, GNA13, GNAI2, GNAI3, GNB1, GNG10, GNG12, GNPAT, GNPDA1, GOLGA2, GOLPH3, GOPC, GPC4, GPD2, GPI, GRB2, GRN, GRPEL1, GRSF1, GTF2E2, GTF2F2, GTF2H4, GTF3C2, GTF3C4, GTSF1, H1-10, H4C1, HACD3, HACL1, HACL2, HADH, HCLS1, HDAC6, HDGFL2, HDHD5, HEATR1, HECTD1, HERC1, HINT1, HINT2, HIP1, HK1, HK2, HLA-A, HLA-C, HLTF, HMGA1, HMGB3, HMGCS1, HNRNPDL, HNRNPF, HNRNPH2, HPRT1, HPSE, HSD17B4, HSPA14, HSPB1, HSPD1, HSPE1, HTRA2, HYPK, IARS2, IFI16, IFI30, IGF2BP1, ILF3, IMMT, IMPDH2, INA, INF2, INTS3, INTS4, IPO11, IPO4, IPO5, IPO7, IPO8, IPO9, IQGAP2, IQGAP3, ISOC1, ISOC2, ISY1, ITGB1, ITM2B, ITPA, IVD, IWS1, JAM3, JPT1, KCTD5, KDM2A, KHDRBS1, KIAA2013, KIF11, KIF1A, KNOP1, KPNA1, KPNA4, KRAS, KRI1, KRT18, KTI12, KTN1, L2HGDH, LAMC1, LAMP1, LAMTOR1, LAMTOR4, LAP3, LARS1, LARS2, LBR, LCLAT1, LDHA, LDHB, LGALS1, LGALS3BP, LIG1, LIMA1, LIN28A, LMF2, LMNA, LMNB1, LMNB2, LRPAP1, LRRC47, LRRC59, LSM7, LTA4H, LUC7L, LYPLA1, MACROH2A1, MACROH2A2, MAD1L1, MAP1S, MAP2K1, MARCKS, MARS2, MAT2A, MAT2B, MAVS, MAX, MAZ, MBNL1, MCCC2, MCM3AP, MCMBP, MCTS1, MDK, MDN1, ME2, MED1, MED25, MEMO1, MESD, METAP2, METTL15, MFAP1, MFN2, MINPP1, MIPEP, MLEC, MMS19, MMUT, MOV10, MPDU1, MPHOSPH10, MRM3, MRPL10, MRPL14, MRPL2, MRPL21, MRPL3, MRPL37, MRPL4, MRPL44, MRPL46, MRPS30, MRPS5, MRPS7, MSH2, MT-CO1, MT-CO2, MT-ND2, MT-ND5, MTDH, MTFP1, MTHFD1, MTOR, MTPN, MTREX, MTX2, MVK, MYDGF, MYH10, MYL12B, MYOF, NACC1, NAMPT, NAPA, NCAPD2, NCAPH, NCBP1, NDC1, NDUFA10, NDUFA9, NDUFAF2, NDUFB11, NDUFB3, NDUFS1, NDUFS2, NDUFV1, NEDD8, NELFB, NELFE, NFKB2, NFU1, NHEJ1, NHERF1, NIBAN2, NIPSNAP1, NME1, NOLC1, NOP10, NOP2, NOSIP, NPEPPS, NQO1, NSA2, NT5C, NT5DC2, NUBP2, NUCB1, NUCB2, NUDCD1, NUDT12, NUDT5, NUDT9, NUMA1, NUP107, NUP133, NUP35, NUP37, NUSAP1, NUTF2, OCIAD1, OCIAD2, OGA, OGDH, OGFOD1, OXA1L, OXSM, P4HB, PABPC1, PABPC4, PABPN1, PAFAH1B1, PAFAH1B2, PAK1IP1, PAK2, PAK4, PARP1, PAWR, PBK, PCK2, PCLAF, PDCL3, PDE12, PDE8A, PDLIM1, PECR, PEPD, PFAS, PFDN2, PFKL, PFKP, PGAM5, PGK1, PGLS, PGM2, PHF5A, PHF6, PHPT1, PI4KA, PIAS1, PIGS, PITRM1, PKP2, PLAA, PLCB3, PLCD1, PLEC, PLEKHA5, PLOD1, PM20D2, PML, PNP, PNPT1, PODXL, POGZ, POLA2, POLD1, POLR1A, POLR1B, POLR1E, POLR1F, POLR1G, POLR2I, POLR2L, POLR3A, POR, POU5F1, PPA1, PPA2, PPAN, PPHLN1, PPIA, PPID, PPP1R10, PPP1R14B, PPP1R7, PPP2R1A, PPP2R1B, PPP2R2A, PPP4R1, PPP4R3A, PPP6R3, PRDX1, PRDX2, PRDX4, PREP, PRKAR2A, PRKCSH, PROCR, PRODH, PRPF31, PRPS1, PRRC2C, PRSS12, PSEN1, PSIP1, PSMB1, PSMB3, PSMD1, PSMD6, PSMG1, PTBP1, PTBP2, PTBP3, PTCD3, PTMS, PTPA, PUDP, PUS1, PWP1, PYCR1, PYCR2, PYGB, PYGL, PYM1, RAB14, RAB3B, RAD21, RALY, RANBP2, RAP1GDS1, RARS2, RAVER1, RB1, RBBP4, RBBP5, RBBP6, RBM15, RBM17, RBM25, RBM39, RBM4, RBM5, RBM7, RBP1, RBPMS2, RCC1, RCN2, RETSAT, REXO4, RHOG, RIDA, RIF1, RNF126, RNH1, RNPEP, ROBO1, RPA2, RPA3, RPL19, RPL22, RPL22L1, RPL23A, RPL26, RPL26L1, RPL27A, RPL28, RPL29, RPL31, RPL32, RPL34, RPL35, RPL35A, RPL6, RPL9, RPLP2, RPRD2, RPS11, RPS14, RPS15, RPS16, RPS18, RPS19, RPS25, RPS27, RPS29, RPS5, RPS9, RRAS2, RRBP1, RRM2, RRP12, RRP1B, RSRC2, RTCB, RTN4, SAE1, SAFB2, SAMHD1, SAMM50, SAP18, SATB1, SATB2, SBNO1, SCAF4, SCCPDH, SCML2, SCO2, SCRIB, SDC2, SDF2L1, SEC23A, SEC24B, SEC61B, SEC62, SEPHS1, SEPTIN9, SERPINB6, SERPINB9, SERPINH1, SF3B2, SF3B5, SH3BGRL, SH3PXD2B, SHPK, SKIC8, SLC19A1, SLC25A15, SLC25A16, SLC25A22, SLC25A24, SLC25A6, SLC27A2, SLC4A7, SLC7A3, SLC7A5, SLK, SLTM, SMARCA1, SMARCB1, SMARCD1, SNAP23, SNCA, SNRNP70, SNRPD1, SNRPF, SORD, SPC25, SPCS3, SPECC1, SPECC1L, SPEN, SPOUT1, SPTBN2, SPTLC2, SQSTM1, SRBD1, SREK1, SRI, SRM, SRP72, SRRM2, SRRT, SRSF3, SRSF6, SRSF9, SSR4, STAG2, STAM, STAT3, STMN1, STRAP, STX3, SUCLG2, SUGT1, SUMO1, SYMPK, SYNCRIP, TAF15, TAGLN2, TAMM41, TARS2, TBCA, TBCB, TBCD, TBCE, TBL2, TCEA1, TCOF1, TECR, TFAP2C, THEM4, THOC5, THRAP3, TIA1, TIMCC, TIMM8A, TJP2, TLN2, TM9SF3, TMA7, TMCO1, TMED10, TMED2, TMED5, TMEM126A, TMSB4X, TMX1, TMX3, TNPO1, TOMM40, TOMM6, TP53, TP53BP1, TPM1, TPM4, TPP1, TRAP1, TRIM25, TRIP12, TRIR, TRRAP, TSN, TSNAX, TTI1, TTLL12, TTYH3, TUBA1B, TUBA1C, TUBA4A, TUBB2B, TUBB3, TUBB4A, TXN, TXN2, TXNDC17, TXNDC5, TXNRD1, TXNRD2, UBA1, UBA6, UBE2A, UBE2K, UBE2M, UBE2O, UBE2S, UBE2T, UBE3A, UBQLN2, UBQLN4, UBR4, UBR5, UBXN1, UCK2, UGGT1, UGP2, UQCRC1, UQCRC2, URB1, USP10, USP14, USP22, USP3, USP5, USP7, UTP25, VAC14, VARS1, VBP1, VDAC1, VIM, VPS29, WARS1, WARS2, WDR33, WDR74, WDR75, WDR76, XPO1, XPO5, XRCC1, XRCC5, YARS2, YBX3, YES1, ZC3H11A, ZC3H13, ZC3H15, ZNF428, ZNF512, ZRANB2, ZYX

Column: 41467_2023_42342_MOESM7_ESM.xlsx-Shared_ANOVA_and_Pairwise-Shared_ANOVA_and_Pairwise_enriched
Caption: performed label-free quantitative (LFQ) proteomics on HAP1 WT and NatC KO cells. We identified **4**  Supplementary Data 4
Genes (118): ACSL3, ACTN1, ACTN4, AKAP12, AKAP8L, AKR1C1, ANXA1, APOE, ARID3B, ATP1B3, BCAM, BST2, CAV1, CCAR2, CCDC59, CCNB1, CD2BP2, CDH6, CELF2, CISD2, COMT, CPVL, CSRP2, CTSD, CTSV, DBN1, DENR, DKC1, DNASE2, DSG2, EFHD2, ENDOG, ENO2, EPN1, ERAP1, ERP29, FLNC, FN1, G6PD, GGCT, GNAI2, GNB1, GOLGA2, GPC4, GPD2, GRN, HINT2, HPSE, ILF3, INA, ITGB1, IWS1, KCTD5, KHDRBS1, KIF1A, KRT18, KTN1, LAMP1, LAMTOR1, LGALS1, LGALS3BP, LIMA1, LIN28A, MAVS, MAX, MDK, METAP2, MOV10, MPDU1, MYH10, MYL12B, MYOF, NACC1, NAPA, NFKB2, NQO1, NSA2, NUCB2, NUSAP1, OCIAD1, PAWR, PCK2, PKP2, PLAA, PLOD1, PML, PODXL, POGZ, POLR1E, PRDX1, PRDX2, PROCR, RBBP6, RCN2, REXO4, RHOG, RRAS2, RTCB, RTN4, SCO2, SEPTIN9, SERPINH1, SLC25A16, SNCA, SPECC1L, SPTBN2, SQSTM1, STAM, TOMM6, TP53, TP53BP1, TPM4, TRIP12, TXNDC5, TXNRD1, VIM, XRCC1, ZYX

Column: 41467_2023_42342_MOESM7_ESM.xlsx-Shared_ANOVA_and_Pairwise-Shared_ANOVA_and_Pairwise_depleted
Caption: performed label-free quantitative (LFQ) proteomics on HAP1 WT and NatC KO cells. We identified **4**  Supplementary Data 4
Genes (220): ABCE1, ACADS, ACSL4, ACTL8, ADK, AGL, AK2, ALDH18A1, ALDH1A2, ALDH7A1, ALDH9A1, ANK2, APRT, ARHGDIA, ATAD1, ATAD2, ATP2B4, ATP2C1, ATPAF1, BAG5, BLMH, BOLA2, CA2, CAD, CAND1, CAPN1, CAPNS1, CARHSP1, CD70, CDC73, CKB, CLIC4, CLNS1A, CMPK1, CNDP2, COPS8, CORO1A, COX7A2, CPD, CPT1A, CTSC, CYP2S1, DARS2, DAZAP1, DCPS, DCXR, DDX3X, DIS3, DLST, DPYSL2, DSTN, DUSP9, DUT, EARS2, ECI1, EEF1A2, EEF1B2, EPB41L5, EPPK1, EPRS1, ERBIN, ESD, ETHE1, ETNK1, FABP5, FAR1, FARSA, FASN, FH, FKBP1A, FKBP9, FLAD1, FMR1, FSCN1, FTO, GALNT2, GART, GCN1, GFM1, GLO1, GOPC, GPI, GTF2F2, H1-10, HACL2, HADH, HERC1, HK1, HK2, HLA-C, HMGB3, HNRNPDL, HSD17B4, HSPA14, HYPK, IARS2, IFI16, IMMT, IMPDH2, INF2, IQGAP2, IQGAP3, ISOC1, KDM2A, KTI12, LAP3, LARS1, LCLAT1, LDHA, LDHB, LTA4H, LUC7L, LYPLA1, MACROH2A1, MACROH2A2, MAT2A, MBNL1, MCTS1, ME2, MIPEP, MMUT, MPHOSPH10, MRPS30, MTPN, NAMPT, NCAPD2, NDUFA9, NDUFS1, NDUFS2, NDUFV1, NHEJ1, NUDT12, NUDT5, NUDT9, NUTF2, OGDH, OGFOD1, PAFAH1B1, PAK2, PAK4, PARP1, PDE12, PDLIM1, PFDN2, PFKL, PFKP, PGK1, PGM2, PLCB3, PLCD1, PLEC, PM20D2, PNP, PNPT1, POLD1, POU5F1, PPA1, PPA2, PPIA, PPP1R14B, PPP6R3, PTBP2, PYCR1, PYGB, PYGL, RANBP2, RB1, RBM39, RCC1, RNF126, RNH1, RNPEP, RPL22L1, RRM2, SAMM50, SATB1, SBNO1, SCML2, SCRIB, SDF2L1, SEC24B, SERPINB9, SHPK, SLC7A3, SORD, SPEN, SRM, SSR4, STMN1, STRAP, SUCLG2, SYNCRIP, TAGLN2, TAMM41, TBCD, TBCE, TFAP2C, TIMM8A, TMX3, TRIM25, TTI1, TTLL12, TUBA4A, TUBB3, TUBB4A, TXNDC17, TXNRD2, UBE2K, UBE2M, UBE2O, UBE2S, UCK2, UGP2, UQCRC1, UQCRC2, USP10, VARS1, VBP1, VPS29, WARS1

Column: 41467_2023_42342_MOESM7_ESM.xlsx-Shared_ANOVA_and_Pairwise-Shared_ANOVA_and_Pairwise
Caption: performed label-free quantitative (LFQ) proteomics on HAP1 WT and NatC KO cells. We identified **4**  Supplementary Data 4
Genes (338): ABCE1, ACADS, ACSL3, ACSL4, ACTL8, ACTN1, ACTN4, ADK, AGL, AK2, AKAP12, AKAP8L, AKR1C1, ALDH18A1, ALDH1A2, ALDH7A1, ALDH9A1, ANK2, ANXA1, APOE, APRT, ARHGDIA, ARID3B, ATAD1, ATAD2, ATP1B3, ATP2B4, ATP2C1, ATPAF1, BAG5, BCAM, BLMH, BOLA2, BST2, CA2, CAD, CAND1, CAPN1, CAPNS1, CARHSP1, CAV1, CCAR2, CCDC59, CCNB1, CD2BP2, CD70, CDC73, CDH6, CELF2, CISD2, CKB, CLIC4, CLNS1A, CMPK1, CNDP2, COMT, COPS8, CORO1A, COX7A2, CPD, CPT1A, CPVL, CSRP2, CTSC, CTSD, CTSV, CYP2S1, DARS2, DAZAP1, DBN1, DCPS, DCXR, DDX3X, DENR, DIS3, DKC1, DLST, DNASE2, DPYSL2, DSG2, DSTN, DUSP9, DUT, EARS2, ECI1, EEF1A2, EEF1B2, EFHD2, ENDOG, ENO2, EPB41L5, EPN1, EPPK1, EPRS1, ERAP1, ERBIN, ERP29, ESD, ETHE1, ETNK1, FABP5, FAR1, FARSA, FASN, FH, FKBP1A, FKBP9, FLAD1, FLNC, FMR1, FN1, FSCN1, FTO, G6PD, GALNT2, GART, GCN1, GFM1, GGCT, GLO1, GNAI2, GNB1, GOLGA2, GOPC, GPC4, GPD2, GPI, GRN, GTF2F2, H1-10, HACL2, HADH, HERC1, HINT2, HK1, HK2, HLA-C, HMGB3, HNRNPDL, HPSE, HSD17B4, HSPA14, HYPK, IARS2, IFI16, ILF3, IMMT, IMPDH2, INA, INF2, IQGAP2, IQGAP3, ISOC1, ITGB1, IWS1, KCTD5, KDM2A, KHDRBS1, KIF1A, KRT18, KTI12, KTN1, LAMP1, LAMTOR1, LAP3, LARS1, LCLAT1, LDHA, LDHB, LGALS1, LGALS3BP, LIMA1, LIN28A, LTA4H, LUC7L, LYPLA1, MACROH2A1, MACROH2A2, MAT2A, MAVS, MAX, MBNL1, MCTS1, MDK, ME2, METAP2, MIPEP, MMUT, MOV10, MPDU1, MPHOSPH10, MRPS30, MTPN, MYH10, MYL12B, MYOF, NACC1, NAMPT, NAPA, NCAPD2, NDUFA9, NDUFS1, NDUFS2, NDUFV1, NFKB2, NHEJ1, NQO1, NSA2, NUCB2, NUDT12, NUDT5, NUDT9, NUSAP1, NUTF2, OCIAD1, OGDH, OGFOD1, PAFAH1B1, PAK2, PAK4, PARP1, PAWR, PCK2, PDE12, PDLIM1, PFDN2, PFKL, PFKP, PGK1, PGM2, PKP2, PLAA, PLCB3, PLCD1, PLEC, PLOD1, PM20D2, PML, PNP, PNPT1, PODXL, POGZ, POLD1, POLR1E, POU5F1, PPA1, PPA2, PPIA, PPP1R14B, PPP6R3, PRDX1, PRDX2, PROCR, PTBP2, PYCR1, PYGB, PYGL, RANBP2, RB1, RBBP6, RBM39, RCC1, RCN2, REXO4, RHOG, RNF126, RNH1, RNPEP, RPL22L1, RRAS2, RRM2, RTCB, RTN4, SAMM50, SATB1, SBNO1, SCML2, SCO2, SCRIB, SDF2L1, SEC24B, SEPTIN9, SERPINB9, SERPINH1, SHPK, SLC25A16, SLC7A3, SNCA, SORD, SPECC1L, SPEN, SPTBN2, SQSTM1, SRM, SSR4, STAM, STMN1, STRAP, SUCLG2, SYNCRIP, TAGLN2, TAMM41, TBCD, TBCE, TFAP2C, TIMM8A, TMX3, TOMM6, TP53, TP53BP1, TPM4, TRIM25, TRIP12, TTI1, TTLL12, TUBA4A, TUBB3, TUBB4A, TXNDC17, TXNDC5, TXNRD1, TXNRD2, UBE2K, UBE2M, UBE2O, UBE2S, UCK2, UGP2, UQCRC1, UQCRC2, USP10, VARS1, VBP1, VIM, VPS29, WARS1, XRCC1, ZYX

Column: 41467_2023_42342_MOESM5_ESM.xlsx-Input-NAA35_comb_negative_152
Caption: three replicate screens (Fig. 1d, e). Negative GIs with NAA35 included TSSC1/EIPR1, JTB, ARL1, RAB**2**  Supplementary Data 2
Genes (152): ABHD11, ABR, ACD, ADAM17, AGPAT5, ANKRD28, ARF6, ARFGEF1, ARFRP1, ARG1, ARL1, ARMC5, ATAD3C, C22orf23, CDK13, CHAF1A, CHMP1B, CHMP2B, CHP1, CIT, CKAP2, CLEC16A, CNGB1, CNOT2, COG5, COG7, COP1, COX7B2, CUL2, CUL3, CYBA, DAPK3, DAXX, DDX23, DLAT, DMAC1, DNAJC11, DNAJC9, DUS1L, E2F3, EDC4, EED, EIF4ENIF1, EIPR1, ELL, FASN, FBXL18, FGF20, FIG4, GATAD2A, GGNBP2, GZF1, HDGFL2, HEXIM1, HIRA, HSP90AB1, HTRA2, IER2, ILF3, JMJD6, JTB, KATNB1, KCNK13, KDM1A, KIF20A, KIR2DL1, KPNA2, LETM2, MAF, MAST1, MED25, MEF2B, MND1, MORC2, MPHOSPH8, MRM2, MTMR9, MYL6, MYLK4, NAA15, NCAPH2, NR2C2, NSUN5, OLA1, PAXIP1, PGRMC2, PLOD1, PLP2, PPIG, PRKN, PRPF40A, PSMC3IP, PSMF1, PTBP1, PTPN23, PUM1, RAB14, RAB1A, RAB1B, RAB2A, RAD51AP1, RECQL5, RER1, RGP1, RIC1, RMDN3, RNH1, RPL7A, RRM2, SAFB, SERPINB6, SETX, SKA2, SLC10A7, SLC25A1, SLC25A21, SLC38A10, SLMAP, SMARCD1, SPTLC2, SRSF2, STMP1, STN1, SUPT3H, SUZ12, SYCE3, SYS1, TEN1, TK1, TMED10, TMED9, TRIP12, TSC1, TSC2, UBE2K, UBE2M, UBE4B, UGCG, UNC50, URB2, USE1, USH1G, VAC14, VKORC1L1, VPS18, VPS37A, VPS54, WDR83, XRN1, ZBTB45, ZFC3H1, ZFY

Column: 41467_2023_42342_MOESM5_ESM.xlsx-Input-NAA35_comb_positive_186
Caption: three replicate screens (Fig. 1d, e). Negative GIs with NAA35 included TSSC1/EIPR1, JTB, ARL1, RAB**2**  Supplementary Data 2
Genes (185): ACACA, ACTG1, ALG11, ALX3, ATG101, ATP1A1, BCS1L, BET1, BPTF, BRCA1, BUB1, BUB1B, C19orf53, CAPZA1, CARTPT, CCDC144A, CCNF, CCT8, CD8B, CFAP161, CHD1, CHD1L, CHKA, CHMP7, CIB2, CKAP5, CLEC3B, COA5, COPS8, CRACD, CTDNEP1, CTU2, CYP27C1, DDX42, DIS3L, DNTTIP1, DOHH, DROSHA, EIF1, EIF2S2, EIF3A, EIF3F, EIF3H, EIF3K, EIF5AL1, ELP3, EMC6, FAM162A, FBXO11, FCGR1A, FLAD1, G3BP1, GMEB1, GPATCH4, GPBP1, GPX4, HDGFL3, HEATR3, HELQ, HEMK1, HNRNPDL, HS6ST1, IMP3, ING5, INO80, IPO9, ITGB5, KCMF1, KIAA1614, LINGO1, LSM12, MAGOHB, MAK16, MAP2K1, MAP3K11, MBTPS2, METAP1, METTL5, MICAL3, MOGS, MPRIP, MRPS18A, MRPS21, MRPS35, MRTO4, MTO1, NAA30, NAA35, NAA40, NACA, NAMPT, NASP, NCLN, NDRG3, NDUFB1, NDUFS5, NELFA, NME6, NMNAT1, NOA1, NOC4L, NOP9, NPEPPS, NPHP1, NRDC, NSUN3, NUDC, NUMA1, NUP54, NUP98, OR4D6, PDCD5, PDCL, PDGFRA, PDSS2, PHF20, PHF23, PIGB, PIGO, PLAC9, PLEKHM1, PML, PMM2, POC1A, POP1, PPP1R8, PPWD1, PRDM4, PROS1, PSMB6, PSMD11, PSMD2, PSMD6, PTP4A2, PUM3, PYM1, RACK1, RBM4, RCN1, RFK, RNF5, RPGRIP1, RPL31, RPL35A, RPL7, RPLP2, RPS8, RSPRY1, SBDS, SERBP1, SEZ6, SF3A3, SLC2A1, SLC39A14, SLC6A4, SMARCA5, SNX14, SPECC1L, SRSF7, SSH2, TARS1, TBCCD1, TFG, THOC6, TIMM8B, TIMMDC1, TM2D2, TMX2, TNPO1, TUBGCP2, UBE2A, UBE3D, UBL5, UBR2, UBR4, UMPS, UQCC3, USP1, UTP23, VMA12, WDR24, WDR3, WDR48, ZFAND6, ZNF207

Column: 41467_2023_42342_MOESM5_ESM.xlsx-Input-NAA30_negative_540
Caption: three replicate screens (Fig. 1d, e). Negative GIs with NAA35 included TSSC1/EIPR1, JTB, ARL1, RAB**2**  Supplementary Data 2
Genes (533): AANAT, ABHD17A, ABRAXAS1, ACSF2, ADAM11, ADM2, ADPGK, ADRM1, AGMAT, AGO4, AGPAT2, AGPAT5, ALOX15, ANKRD24, ANKRD27, ANKRD37, ANKS1A, AOC2, AP2A1, APEH, APOC1, ARAP3, ARF3, ARF6, ARFGEF1, ARFIP2, ARFRP1, ARHGAP4, ARID4A, ARID4B, ARID5B, ARL1, ARMC5, ASB6, ASIC4, ATN1, ATP5IF1, B3GNT2, BIRC6, BLOC1S3, BLTP2, BMAL2, BNC2, BORCS8, BRD9, BRI3, BRSK1, C12orf57, C14orf119, C16orf95, C1QTNF12, C1orf146, C1orf56, C3orf38, C6orf136, CARD9, CARM1, CAVIN1, CCDC106, CCDC17, CCDC51, CCND3, CCNL1, CCNP, CD300LG, CDC26, CDCA3, CDK11A, CDK13, CDK16, CDPF1, CEBPD, CENPW, CERS2, CERT1, CFD, CHADL, CHAMP1, CHL1, CHTF18, CIAO2A, CIRBP, CIT, CKAP2, CKM, CLASP1, CLDN23, CLEC16A, CLYBL, CMIP, CNBP, CNOT2, COA8, COG5, COG7, COG8, COL1A1, COPS6, CPSF4L, CRACR2B, CRELD2, CRLF1, CSNK1G2, CTNNA3, CWF19L2, CYBA, CYP27B1, CYP7B1, DACT1, DAPK3, DCAF5, DCUN1D2, DDTL, DDX23, DDX41, DHRS13, DIAPH3, DMPK, DNAJB1, DNAJC15, DND1, DNMT1, DVL1, DYNC1LI1, DYRK1A, DYRK4, E2F3, EAPP, EBI3, EEIG2, EIPR1, ELANE, ELL, EMD, ENKD1, EWSR1, FAM187B, FANCF, FANCL, FASN, FBXO17, FBXO32, FBXO33, FBXO46, FBXW2, FBXW7, FBXW9, FITM1, FKBP11, FKBP2, FKBP8, FLNA, FNDC8, FOXO1, FSTL3, FUS, G6PD, GABBR1, GALNT7, GAN, GARIN6, GATAD2A, GATC, GCC1, GEMIN4, GET1, GFAP, GGNBP2, GLYR1, GNG3, GOLGA3, GPANK1, GPC6, GRAMD2A, GRK1, GSK3A, GTF2I, GZF1, H2AC17, H4C3, H4C6, HAP1, HCN2, HDGFL2, HELZ2, HEXIM1, HIP1R, HIRA, HMCES, HMOX2, HOXC8, HRAS, HSD11B1L, HSD17B1, ICE2, IER5, IGDCC4, IGFBP5, IGFLR1, IHH, IL12RB1, ILF2, ILF3, INAFM1, INTS6L, IQCN, IRAK1, IST1, ISYNA1, ITFG2, ITGAE, ITGBL1, JMJD6, JTB, KAT2A, KCNG3, KCNJ9, KCNN4, KCNQ2, KCTD12, KHK, KIF20A, KIFC1, KIRREL2, KISS1R, KLC3, KLF12, KLF16, KPNA2, KREMEN2, LAGE3, LAMTOR2, LAMTOR4, LENG8, LINGO1, LIPE, LMTK1, LRATD1, LRRC40, LRRC57, LUC7L, MAD2L1BP, MAFA, MAGEB10, MAGEB16, MBTD1, MCL1, MCM4, MECP2, MED16, MEF2B, MEOX2, MET, MEX3A, MGARP, MGAT2, MICALL1, MICOS13, MIDN, MIEN1, MND1, MOSPD2, MPHOSPH8, MPLKIP, MPND, MRM1, MRPL16, MRPS11, MSTO1, MTMR9, MYC, MYCBP2, MYDGF, MYL6, NADK, NANOS3, NAPG, NAPRT, NBEAL1, NCAPH2, NCF1, NDP, NFKBIE, NGB, NKAPD1, NKG7, NME3, NMNAT2, NMRAL1, NOTUM, NPAS1, NR2C1, NR2C2, NR2F6, NSD2, ORAI3, OSBP, OSCAR, OTUD3, OXCT2, PABPC1L, PABPC4L, PAK6, PAQR6, PCSK4, PELI2, PGAM5, PGRMC2, PHF1, PHLDA1, PI4KB, PIGS, PIKFYVE, PIP5KL1, PLOD1, PLPP5, PLPP7, PLPPR3, POLR3K, POLRMT, POMT1, PPIB, PPIG, PPM1B, PPP1R12A, PPP1R12C, PPP1R16A, PPP6R2, PRCC, PRKAB1, PRKD1, PRKD2, PRMT2, PRMT5, PRP4K, PRPF39, PRPF40A, PRPF40B, PRPSAP1, PSMC3IP, PSMF1, PSMG3, PTBP1, PTPN23, PTRH1, PUM1, PUS1, PUSL1, PXMP2, PXMP4, QTRT1, RAB14, RAB1A, RAB20, RAB26, RAB2A, RABGGTA, RAD51AP1, RANBP1, RAP2A, RASGRP2, RASL11A, RAVER1, RBFOX2, RBM47, RCC2, RECQL5, RER1, RGP1, RGS17, RHOC, RHOQ, RIC1, RIPK2, RNF121, RNH1, ROCK1, RPLP0, RPP21, RPRD2, RRAD, RRAGA, RRM2, RSAD1, RSKR, RTF1, SAE1, SAFB, SAFB2, SCNM1, SCNN1D, SCOC, SCYL1, SEC14L5, SEC16A, SEC23A, SECISBP2L, SELENOO, SERP1, SERPINB6, SETDB1, SGSM3, SH3KBP1, SHANK3, SHB, SHD, SIGLEC11, SIPA1, SKA2, SLC10A7, SLC17A1, SLC19A2, SLC25A25, SLC25A29, SLC35A2, SLC35F5, SLC38A10, SLC38A2, SLC4A1AP, SLC7A1, SMARCD1, SMCHD1, SMURF1, SNAI3, SNX1, SNX22, SOCS4, SPAG5, SPATA2L, SPG21, SPRY1, SPRY2, SPTLC2, SRSF2, SRSF5, SS18L1, SSH3, ST6GALNAC5, STK32C, STRN4, STX12, SUCO, SYP, SYS1, TACC3, TBC1D20, TBC1D4, TBC1D7, TEF, TEN1, TFDP1, TGFB2, TIA1, TIMM21, TIMM29, TMC4, TMED10, TMED2, TMED9, TMEM161A, TMEM179B, TMEM216, TMEM47, TMEM98, TMTC4, TOE1, TOMM20L, TP53INP2, TPP2, TRA2A, TRABD, TRAPPC12, TRAPPC2L, TRAPPC3, TRAPPC6B, TRIM28, TRIM37, TRIM65, TRIP11, TRIP12, TRMT112, TSC2, TSPAN3, TSSK6, TTC7B, TYW2, UBA3, UBE2F, UBE2H, UBE2K, UBE2M, UBE2QL1, UBE2Z, UGCG, UNC13D, UNC50, UPF3A, UPK3BL1, USE1, USP32, USP9X, VAT1, VCF1, VDR, VKORC1L1, VPS18, VPS37A, VPS41, VPS4B, VWA5A, WBP2, WDR38, WDR90, WDR97, YIPF2, YJEFN3, YPEL3, ZBTB1, ZBTB45, ZFAT, ZFC3H1, ZFP36L1, ZIC2, ZNF232, ZNF276, ZNF318, ZNF397, ZNF446, ZNF511, ZNF638, ZNF653, ZNF750, ZRSR2

Column: 41467_2023_42342_MOESM5_ESM.xlsx-Input-NAA30_positive_293
Caption: three replicate screens (Fig. 1d, e). Negative GIs with NAA35 included TSSC1/EIPR1, JTB, ARL1, RAB**2**  Supplementary Data 2
Genes (291): AARS2, ACACA, ACER2, ACSM6, ACSS3, ADSS2, AFDN, AGMO, AHCY, ALG9, ALKBH3, ALKBH8, ALX3, ANKRD49, ANKRD52, AQP3, ARL6, ARPC2, ARPC4, ASCL5, ATAD1, ATP10B, ATP5MG, ATP6V1F, ATXN2, ATXN7L3, BAG6, BCS1L, BOLA3, BPIFA3, C19orf53, C1D, CA10, CADM2, CALN1, CCDC172, CCDC181, CCDC6, CCDC8, CCNC, CCNF, CDK7, CEBPZ, CEP164, CIAPIN1, CLC, CLVS2, COA6, COL13A1, COPS8, COX15, COX5B, CREBBP, CRYGS, CST8, CTTNBP2NL, CXADR, CXCL8, CYFIP1, CYP1A1, DDC, DEFB134, DENND5A, DNAAF5, DNAH9, DPH6, DPM1, DUSP11, DYDC1, EFCAB10, EIF1, EIF3A, EIF3F, EIF3G, EIF3H, EIF4G1, ELAVL1, ELOA, EXT1, EXT2, FBLIM1, FBXL17, FCHO2, FDX1, FGF9, FGFR2, FRS2, FYB2, FYTTD1, G3BP1, GCNT4, GIMAP2, GIMAP4, GLYATL1, GNA13, GPR25, GPRIN2, GPS1, GRB2, HDAC8, HDC, HMBS, HNRNPAB, HNRNPD, HNRNPDL, HOATZ, HSPA14, HYKK, IL12RB2, ING5, IPO9, ITGAV, ITGB1, ITPK1, ITPKB, JAM3, KANSL1, KAT6B, KAT7, KCMF1, KCNQ5, KDM4D, KHDRBS2, KIAA0232, KIF3B, KLF3, KLLN, KRT76, LAP3, LARS1, LIG3, MAGOHB, MAP4K1, MARCKS, MBNL1, MBTPS2, MED12, METAP1, METTL17, MGA, MICU1, MMP1, MMP7, MRPL19, MRPL38, MRPS35, MRRF, MTHFD1, MTNR1B, MUS81, MYO1A, MYOF, NAA30, NAA35, NAMPT, NAV1, NCAPH, NDUFAF4, NDUFAF5, NEFM, NEUROD4, NFATC4, NME6, NUDT12, OAS2, OR1J2, OR4C13, OR4C46, OR4K2, OR4Q3, OR5B2, OR8K1, OR9K2, PAK1, PAPSS2, PARD3, PARP3, PCDHA9, PDCL, PDGFRA, PDHB, PFAS, PHF20, PHF8, PIGC, PIP5K1B, PMM2, POLE4, PPP1R15B, PPP4R1, PRDM11, PRDM4, PRMT9, PTP4A1, PTPN11, PUM3, PYROXD1, RAB5IF, RACK1, RAD51, RFESD, RFK, RHOA, RIC8A, RIF1, RPL7, RPS11, RPS25, RRP12, RRP1B, RSPRY1, RTN4IP1, SBDS, SCAF11, SCGB2B2, SCO1, SDHA, SDHB, SEC62, SEPHS2, SERBP1, SF1, SF3A3, SGF29, SH3GL3, SKIC2, SLC1A4, SLC20A1, SLC24A1, SLC24A4, SLC2A1, SLC35B2, SLC39A7, SLIRP, SMARCA5, SMG7, SPPL3, SRM, STAMBP, TBL3, TCP10L, TESMIN, TESPA1, TEX261, TFF1, TFF2, TJP1, TLN1, TLX2, TM2D1, TM2D2, TM9SF3, TMEM161B, TMEM242, TMEM45A, TMPRSS3, TMX2, TNPO1, TNS3, TPK1, TRAT1, TRIM69, TRIT1, TRPC7, TTBK2, TUBB4B, UBA5, UBE2A, UBE2Q2, UBE3D, UBR2, UBR4, UMPS, UNC5B, UQCRC2, UROD, VPS36, WARS2, WASF3, WASL, WFDC10A, YRDC, ZCCHC7, ZEB1, ZFP3, ZFP69, ZNF197, ZNF45, ZNF665, ZNF770, ZNF875

Column: 41467_2023_42342_MOESM5_ESM.xlsx-Input-NAA38_negative_507
Caption: three replicate screens (Fig. 1d, e). Negative GIs with NAA35 included TSSC1/EIPR1, JTB, ARL1, RAB**2**  Supplementary Data 2
Genes (502): ABCA7, ACR, ACTR1A, ADAM10, ADAM33, ADAM8, ADAMTS8, ADAMTSL5, ADNP, ADRM1, AHCYL1, AHNAK, AMN, ANGPTL8, ANKRD1, ANKRD10, ANKRD16, ANKRD36, APOL3, ARFGEF1, ARFRP1, ARHGAP20, ARHGAP4, ARHGDIG, ARHGEF7, ARL1, ARMC5, ASB6, ATMIN, ATN1, ATP13A5, ATP2C1, ATRN, AXIN1, B3GNT2, B4GALNT3, BEX4, BLOC1S2, BTK, C11orf68, C20orf141, C2CD4C, C5orf22, CABIN1, CARM1, CATSPERD, CCDC51, CCDC90B, CCND3, CD99L2, CDC25A, CDC34, CDC42BPB, CDCA3, CDK10, CDK13, CFD, CHAF1A, CHAMP1, CHMP1B, CHMP2B, CHST11, CKAP2, CLASP1, CLCNKA, CLEC16A, CLIC3, CLK1, CLPP, CLUH, CMIP, CNBP, CNOT9, CNPPD1, COG6, COG7, COL9A3, COQ8B, COQ9, CPTP, CRACR2B, CRELD2, CS, CSKMT, CSNK1E, CTC1, CTSK, CUL3, CUTC, CYBA, CYBC1, DCP2, DCUN1D2, DDX23, DDX6, DEAF1, DIP2A, DLAT, DLD, DMAC1, DNAJB1, DOT1L, DPH7, DRC9, DSC1, DYNC2I2, EAF1, EGFL7, EIF4E2, EIF4ENIF1, EIPR1, ELANE, ELF4, ELMO3, EMD, ENTPD8, EPOR, EVI5L, FAM174C, FAM193A, FASN, FBH1, FBXO33, FBXW11, FEM1A, FGF22, FGF4, FGFR3, FGL2, FLCN, FLNA, FOXP3, FZD8, G6PD, GAK, GASK1B, GATA5, GATD1, GDI1, GDPD2, GIT1, GLIS2, GNPNAT1, GOLGA2, GOT1, GPS2, GRIN3B, GRK5, GSTCD, GTSE1, GYS1, GZF1, GZMM, H1-4, HAGHL, HBQ1, HBZ, HDAC9, HDLBP, HECTD1, HELZ2, HES7, HEXIM1, HIRA, HK2, HLX, HMOX2, HOXA11, HRAS, HRH3, HSD11B1L, IDI2, ILF2, ILF3, ILK, INO80D, INSL6, INTS6, IPO5, IQSEC3, IRAK1, IREB2, IRF2, IRF2BP1, IRF7, IST1, ISYNA1, ITGB6, JMJD6, JTB, KATNB1, KCNC1, KCTD11, KCTD2, KCTD5, KDM4C, KEAP1, KHSRP, KIAA2013, KIF20A, KIFC1, KISS1R, KLC4, KLHDC7B, KLHL22, KMT2C, KMT5C, L3MBTL3, LAMTOR5, LARP4B, LARP7, LCN15, LEMD2, LIAS, LMF2, LOXL2, LRRC41, LRSAM1, LSS, LTBR, LUC7L, MAD2L1BP, MAEA, MAPK12, MCL1, MCRIP2, MDH1, MDK, METRN, METTL21A, METTL26, MIB1, MIDEAS, MIDN, MIER2, MLF2, MLLT1, MND1, MOAP1, MPG, MPRIP, MRPL44, MSH6, MTF1, MTHFSD, MTMR9, MTRR, MUC20, MXRA8, MYL6, MYO10, MYO9B, NAA30, NADK, NAPRT, NCAPH2, NDUFAF3, NDUFB4, NDUFC1, NEBL, NFKBIB, NFYB, NGRN, NKRF, NKTR, NME4, NONO, NPAS1, NPR3, NRGN, NRSN2, NSUN2, NUDT16L1, NUDT22, NUDT4, ORAI3, OTX2, P2RX2, P2RX5, PAK2, PARD6G, PARVB, PAXIP1, PCMTD2, PDPR, PERM1, PFDN1, PFKP, PGAM5, PGAP6, PGP, PI4KB, PIRT, PITPNM1, PITX3, PLP2, PLXNB3, PMM1, PNMA1, PODXL, POLR3K, PPCS, PPFIBP2, PPP1R16A, PPP6R3, PQBP1, PRDX2, PRKAR1B, PRMT2, PRORP, PRPF40A, PRR22, PRR35, PRSS27, PSMC3IP, PSME4, PSMF1, PTAR1, PTBP1, PTRH2, PUSL1, R3HDM4, RAB14, RAB1A, RAB24, RAB2A, RAB33B, RAB3GAP2, RAB40C, RAD51AP1, RALGAPB, RANBP1, RANBP3, RBM18, RBP1, RC3H2, REXO1, RGMA, RGP1, RHBDF1, RHOT2, RIBC1, RIC1, RIN1, RNF11, RNF113A, RNF4, ROGDI, RPLP0, RPUSD1, RRAGA, RRM2, RSAD1, RUBCN, S100B, SAMD1, SAMD10, SBF1, SBK2, SCAND1, SCML1, SCNN1D, SGO2, SH3BP5L, SH3KBP1, SHANK3, SHARPIN, SHOC2, SKA2, SKIDA1, SLC10A7, SLC16A1, SLC25A46, SLC33A2, SLC34A3, SLC66A1, SLC66A2, SLC7A5, SLMAP, SMAD6, SMARCA4, SMARCB1, SMARCD1, SMCHD1, SMTN, SMURF1, SNX22, SOX18, SOX4, SPAG5, SPATA25, SPATA2L, SPATA31D1, SPATA33, SPEF2, SPG21, SPIRE2, SPSB3, SPTAN1, SRSF10, SSBP4, STK11, STK25, STK35, STMP1, STX10, SUCLG1, SUCO, SYCE3, SYNCRIP, SYS1, TACC3, TAGLN2, TAPBP, TAPT1, TBC1D5, TBC1D7, TCF4, TEKTIP1, TENT5A, TERF2IP, TIMCC, TIMM8A, TIPE1, TJP3, TM4SF5, TMED2, TMEM165, TMEM209, TMEM216, TMEM248, TMEM278, TMEM88, TNFRSF13C, TNFSF13, TNPO2, TOMM20L, TOMM7, TOR1A, TPPP, TRAPPC12, TRIB1, TRIP11, TRIP13, TRPC5, TRUB1, TSC1, TSC2, TSPAN32, TSPO, TTC32, TUBA4A, TUBB, TXLNA, TYMP, UBA5, UBAP1, UBE2E1, UBE2J2, UBE2K, UBE2L3, UBE2M, UBN1, UEVLD, UFC1, UFL1, UFSP2, UGCG, UGGT2, UNC45A, UNC50, UPF3A, USP51, UVSSA, VAC14, VBP1, VEZF1, VPS16, VPS18, VPS37A, VPS41, VPS45, VPS52, VPS54, VPS9D1, VTA1, WDR62, WDR83, WFIKKN1, WWTR1, XYLT2, YIF1A, ZBTB45, ZC3H12B, ZFAT, ZMYND19, ZNF324B, ZNF446, ZNF580, ZNF839, ZRSR2, ZXDA

Column: 41467_2023_42342_MOESM5_ESM.xlsx-Input-NAA38_positive_222
Caption: three replicate screens (Fig. 1d, e). Negative GIs with NAA35 included TSSC1/EIPR1, JTB, ARL1, RAB**2**  Supplementary Data 2
Genes (217): ACKR4, ACTR1B, ADGRE2, AP1B1, ARHGDIA, ARHGEF12, ARHGEF5, ARMH4, ARSG, B4GALT4, BICD2, BLTP1, BMPR1A, BRD2, BTBD16, BUB1B, C2orf76, C6orf136, CA2, CAB39L, CACNA1D, CAPZA1, CCDC93, CD53, CD83, CDK19, CEACAM4, CEP57L1, CHD3, CHIA, CHRM4, CLEC19A, CLPS, COBL, COL15A1, COPS8, COX7A2L, CPAP, CYB5R1, CYP2C8, DAPP1, DCAF8, DGUOK, DMTF1, DRC2, ECRG4, ELAVL1, EPAS1, FAM111B, FAM186A, FKTN, FMNL3, FOXD2, GARIN3, GAS7, GATAD2B, GBP2, GGPS1, GJD2, GMEB1, GMNC, GMPS, GNA13, GRM3, GUCA2B, HEXD, HGF, HMGN2, HTR1E, ICOSLG, IFNAR2, IFNW1, IGFL4, IL4R, IMPG1, IRAG1, ISM1, ITK, JAM3, KCNA4, KCNH8, KCNJ16, KCNMA1, KCTD16, KLF11, KRT38, KRT40, KRT76, LCE3A, LCOR, LRP2, LRRC69, LRRD1, MAEL, MAP2K4, MAP3K2, MBD3, MBLAC2, MBTPS2, MED26, METAP1D, MINAR2, MMP28, MON2, MRPL10, MRS2, MYF6, NANOGNB, NASP, NAT2, NDFIP2, NDRG3, NEUROD6, NOS1AP, NPFFR2, OR10H3, OR10T2, OR1J2, OR2A25, OR2D3, OR5B17, OR6C68, OR6T1, OR7C1, OR7D2, OR8K1, OSBPL10, OSBPL7, PALM2AKAP2, PAX1, PCDHA1, PCDHA7, PCDHB6, PCDHGB3, PDGFRA, PGBD4, PIGA, PIGO, PLCE1, PMP2, PON2, PRKG2, PROP1, PTH1R, PTPRT, PXDNL, QRFP, RAB10, RACK1, RALA, REG3G, RERG, RFK, RGS5, RIMS1, RNPEP, RPSA, RRP1, SATB1, SDK1, SDSL, SEPTIN4, SGMS1, SLC17A3, SLC22A2, SLC25A25, SLC25A33, SLC25A36, SLC30A5, SLC5A7, SMLR1, SNX11, SPICE1, SPINK2, SPPL3, SRBD1, SREK1, STATH, SULF2, SVEP1, SYTL4, TBC1D1, TBPL1, TCEA1, TDP2, TDRD6, TGFBR2, THAP7, TIMM10B, TJP1, TLN1, TM9SF3, TMC6, TMEM132B, TMEM147, TMEM51, TOP6BL, TP53I3, TRIM59, TRPC7, TRPM3, U2SURP, UBE3D, UGT2B4, USF1, USF2, USP36, VTCN1, VTI1B, XCR1, YBX1, ZFP2, ZNF106, ZNF169, ZNF177, ZNF501, ZRANB2
